Source: Rummagene, which extracts columns of genes from supplementary tables. Genes are given as human symbols even where the study used another organism, and not in the table's order.

Genes (5): MMP3, MMP7, MMP12, MMP10, MMP1
Column: JSP2-8-e70034.nxml-TABLE_2-Exposure

Paper: PMC11705520
